Paper: PMC9720577
Source: Rummagene, which extracts columns of genes from supplementary tables. Genes are given as human symbols even where the study used another organism, and not in the table's order.

Column: PRP2-10-e01029-s001.docx-2-
Caption: was performed across all four drugs (Table 2) and then drug vs drug analysis (**S1**)  Appendix S1:  Click here for additional data file
Genes (14): ACE ANPEP CYP1A2 CYP2C19 CYP2C9 CYP2D6 CYP3A4 DPP4 DPP7 DPP8 DPP9 ERG FAP PREP
